Paper: PMC9902458
Source: Rummagene, which extracts columns of genes from supplementary tables. Genes are given as human symbols even where the study used another organism, and not in the table's order.

Column: 41531_2023_460_MOESM4_ESM.xlsx-Batch_1-Unnamed_12
Caption: 5. Primer efficiencies and melt curves are shown (Fig. 6a and in Supplementary Table **3**)  Supplementary table 3
Genes (12): C1orf174, ABHD5, EHD1, USP7, CCDC6, ALDH1B1, VASN, SAP18, TMEM214, JAGN1, YTHDF3, GAPDH

Column: 41531_2023_460_MOESM4_ESM.xlsx-Ct_values_1-Unnamed_3; 41531_2023_460_MOESM4_ESM.xlsx-Ct_values_1-Unnamed_11; 41531_2023_460_MOESM4_ESM.xlsx-Ct_values_1-Unnamed_19; 41531_2023_460_MOESM4_ESM.xlsx-Ct_values_1-Unnamed_36; 41531_2023_460_MOESM4_ESM.xlsx-Ct_values_1-Unnamed_45; and 4 more
Caption: 5. Primer efficiencies and melt curves are shown (Fig. 6a and in Supplementary Table **3**)  Supplementary table 3
Genes (11): JAGN1, VASN, EHD1, YTHDF3, ABHD5, ALDH1B1, ATG9A, GAPDH, TMEM214, CCDC6, SAP18

Column: 41531_2023_460_MOESM4_ESM.xlsx-Ct_values_1-Unnamed_7
Caption: 5. Primer efficiencies and melt curves are shown (Fig. 6a and in Supplementary Table **3**)  Supplementary table 3
Genes (12): CCDC6, GAPDH, SAP18, ALDH1B1, YTHDF3, ABHD5, VASN, TMEM214, ATG9A, JAGN1, C5, EHD1

Column: 41531_2023_460_MOESM4_ESM.xlsx-Ct_values_1-Unnamed_23
Caption: 5. Primer efficiencies and melt curves are shown (Fig. 6a and in Supplementary Table **3**)  Supplementary table 3
Genes (13): EHD1, C2, C4A, YTHDF3, ATG9A, ALDH1B1, ABHD5, SAP18, JAGN1, GAPDH, VASN, CCDC6, TMEM214

Column: 41531_2023_460_MOESM4_ESM.xlsx-Ct_values_1-Unnamed_28
Caption: 5. Primer efficiencies and melt curves are shown (Fig. 6a and in Supplementary Table **3**)  Supplementary table 3
Genes (12): ABHD5, YTHDF3, EHD1, VASN, PAF1, TMEM214, ATG9A, JAGN1, SAP18, GAPDH, ALDH1B1, CCDC6

Column: 41531_2023_460_MOESM4_ESM.xlsx-Ct_values_1-Unnamed_35; 41531_2023_460_MOESM4_ESM.xlsx-Ct_values_1-Unnamed_40
Caption: 5. Primer efficiencies and melt curves are shown (Fig. 6a and in Supplementary Table **3**)  Supplementary table 3
Genes (12): CCDC6, ABHD5, ATG9A, ALDH1B1, C6, VASN, GAPDH, YTHDF3, EHD1, JAGN1, SAP18, TMEM214

Column: 41531_2023_460_MOESM4_ESM.xlsx-Ct_values_1-Unnamed_57
Caption: 5. Primer efficiencies and melt curves are shown (Fig. 6a and in Supplementary Table **3**)  Supplementary table 3
Genes (12): CCDC6, TMEM214, YTHDF3, C7, SAP18, EHD1, ABHD5, ALDH1B1, JAGN1, VASN, GAPDH, ATG9A

Column: 41531_2023_460_MOESM4_ESM.xlsx-Ct_values_1-Unnamed_74
Caption: 5. Primer efficiencies and melt curves are shown (Fig. 6a and in Supplementary Table **3**)  Supplementary table 3
Genes (12): ALDH1B1, YTHDF3, ATG9A, GAPDH, SAP18, ABHD5, VASN, TMEM214, JAGN1, CCDC6, EHD1, C3

Column: 41531_2023_460_MOESM4_ESM.xlsx-Batch_2-Unnamed_12
Caption: 5. Primer efficiencies and melt curves are shown (Fig. 6a and in Supplementary Table **3**)  Supplementary table 3
Genes (11): RPS15A, GAPDH, CLINT1, APOL2, G3BP2, ACSL3, MGAT1, RPS5, NDUFA9, CNOT7, ACSL4

Column: 41531_2023_460_MOESM4_ESM.xlsx-Ct_values_2-Unnamed_3; 41531_2023_460_MOESM4_ESM.xlsx-Ct_values_2-Unnamed_20; 41531_2023_460_MOESM4_ESM.xlsx-Ct_values_2-Unnamed_37; 41531_2023_460_MOESM4_ESM.xlsx-Ct_values_2-Unnamed_54; 41531_2023_460_MOESM4_ESM.xlsx-Ct_values_2-Unnamed_71
Caption: 5. Primer efficiencies and melt curves are shown (Fig. 6a and in Supplementary Table **3**)  Supplementary table 3
Genes (12): RPS5, ACSL3, G3BP2, MGAT1, APOL2, GAPDH, KHDRBS1, RPS15, CLINT1, CNOT7, NDUFA9, ACSL4

Column: 41531_2023_460_MOESM4_ESM.xlsx-Ct_values_2-Unnamed_7
Caption: 5. Primer efficiencies and melt curves are shown (Fig. 6a and in Supplementary Table **3**)  Supplementary table 3
Genes (13): KHDRBS1, CLINT1, APOL2, CNOT7, RPS5, MGAT1, ACSL3, NDUFA9, G3BP2, ACSL4, RPS15A, GAPDH, C5

Column: 41531_2023_460_MOESM4_ESM.xlsx-Ct_values_2-Unnamed_12; 41531_2023_460_MOESM4_ESM.xlsx-Ct_values_2-Unnamed_46; 41531_2023_460_MOESM4_ESM.xlsx-Ct_values_2-Unnamed_63; 41531_2023_460_MOESM4_ESM.xlsx-Ct_values_2-Unnamed_80
Caption: 5. Primer efficiencies and melt curves are shown (Fig. 6a and in Supplementary Table **3**)  Supplementary table 3
Genes (12): G3BP2, ACSL3, KHDRBS1, GAPDH, RPS5, CLINT1, ACSL4, CNOT7, RPS15A, MGAT1, APOL2, NDUFA9

Column: 41531_2023_460_MOESM4_ESM.xlsx-Ct_values_2-Unnamed_24
Caption: 5. Primer efficiencies and melt curves are shown (Fig. 6a and in Supplementary Table **3**)  Supplementary table 3
Genes (14): RPS15A, C2, APOL2, CNOT7, C4A, ACSL4, MGAT1, ACSL3, G3BP2, CLINT1, NDUFA9, GAPDH, KHDRBS1, RPS5

Column: 41531_2023_460_MOESM4_ESM.xlsx-Ct_values_2-Unnamed_29
Caption: 5. Primer efficiencies and melt curves are shown (Fig. 6a and in Supplementary Table **3**)  Supplementary table 3
Genes (13): KHDRBS1, MGAT1, PAF1, CLINT1, NDUFA9, G3BP2, GAPDH, APOL2, ACSL3, RPS15A, ACSL4, CNOT7, RPS5

Column: 41531_2023_460_MOESM4_ESM.xlsx-Ct_values_2-Unnamed_41
Caption: 5. Primer efficiencies and melt curves are shown (Fig. 6a and in Supplementary Table **3**)  Supplementary table 3
Genes (13): RPS15A, ACSL4, CLINT1, C6, GAPDH, MGAT1, KHDRBS1, G3BP2, CNOT7, NDUFA9, APOL2, ACSL3, RPS5

Column: 41531_2023_460_MOESM4_ESM.xlsx-Ct_values_2-Unnamed_58
Caption: 5. Primer efficiencies and melt curves are shown (Fig. 6a and in Supplementary Table **3**)  Supplementary table 3
Genes (13): CNOT7, RPS15A, NDUFA9, C7, GAPDH, RPS5, ACSL3, APOL2, MGAT1, ACSL4, G3BP2, KHDRBS1, CLINT1

Column: 41531_2023_460_MOESM4_ESM.xlsx-Ct_values_2-Unnamed_75
Caption: 5. Primer efficiencies and melt curves are shown (Fig. 6a and in Supplementary Table **3**)  Supplementary table 3
Genes (13): C3, KHDRBS1, CNOT7, RPS5, ACSL3, ACSL4, MGAT1, GAPDH, CLINT1, G3BP2, APOL2, NDUFA9, RPS15A

Column: 41531_2023_460_MOESM4_ESM.xlsx-Primer_efficiency-Unnamed_1
Caption: 5. Primer efficiencies and melt curves are shown (Fig. 6a and in Supplementary Table **3**)  Supplementary table 3
Genes (22): CCDC6, CLINT1, KHDRBS1, NDUFA9, APOL2, SAP18, VASN, ALDH1B1, G3BP2, ACSL3, ACSL4, TMEM214, C1orf174, EHD1, MGAT1, YTHDF3, RPS5, CNOT7, JAGN1, ABHD5, GAPDH, USP7

Column: 41531_2023_460_MOESM3_ESM.xlsx-AHA_G2019S_vs_Healthy-Unnamed_2; 41531_2023_460_MOESM3_ESM.xlsx-AHA_G2019S_vs_Healthy-Unnamed_28
Caption: regulated at the level of translation in PD patient cells, investigating both sporadic and LRRK**2**  Supplementary table 2
Genes (1402): SSR3, SGCD, FBLL1, RPL13, RPL27, OGA, PSMC5, GRWD1, TAGLN, CNN2, HNRNPD, CNOT1, AK2, PTK7, RPL8, YWHAG, PDE12, SMC1A, PRPF8, DDX6, PGAP1, SERPINE1, MKI67, AKAP12, CCAR1, MTREX, CTSA, SERPINE2, EWSR1, PRKDC, RCN1, RPL23, GRHPR, NDUFS1, TRIM28, STX12, PSMB3, YIPF5, SPTAN1, DDRGK1, MVP, BKGD, PIGR, ATP6V0D1, GCN1, SGSH, RPL10A, HSPA9, GFM1, ITGA11, SEC62, MYO1D, SF3B3, RPS6, RPL7A, SDCBP, PLOD3, IFI16, RHOG, HSP90AB1, H1-5, PSMA3, XPNPEP1, MLF2, RSL1D1, NOTCH2, GLT8D1, CD151, RRP12, MYH7B, HYCC1, SNRNP35, SH3GLB1, COL6A2, PDIA6, IPO7, PTGR3, NCBP1, DHX9, SEMA7A, RPL4, PDHB, HSP90B1, ROMO1, PIBF1, TNS1, CCT5, SCAMP3, LDHA, ARG1, PSMC6, DAB2, LASP1, PARK7, WARS1, NUTF2, ADAR, SLIT3, QKI, DDX17, RALB, ATIC, CTSL, GNAS, ZMPSTE24, SELENOI, MYO1C, ZNF326, CALU, EIF2S2, TUB, IARS1, ABCA12, AP2B1, ACADVL, UBR3, AP3D1, PHGDH, BLVRB, P4HA2, CLINT1, NDUFV1, TRIP13, CALD1, RAB23, PKP1, DNAJB4, NPEPPS, ACTB, PCYOX1, ETFDH, CRYZ, CHMP4B, DHX15, FHL1, SSB, SDHB, DIAPH2, PFDN2, NARS1, RPL5, TRIM25, TMED9, RAB14, SNRPD1, PUF60, SPCS3, SUPT16H, HP1BP3, DNASE2, SEC31A, STT3A, MAPRE1, ANXA7, XPO5, RPL7, PLPP3, RPS10, ERH, IST1, RUVBL1, EIF3E, ALG3, B4GALT5, APOL6, GPAA1, CD63, SCP2, DAGLA, MDH1, EIF3I, GCAT, RPS21, ATP5MK, RAI14, AZGP1, PTPN1, RPN1, NCEH1, UBA1, KPRP, EXOC8, FN3KRP, FLNB, GTF2E1, SNX9, PLP2, TMEM33, UBL5, RPL31, CCDC47, ATG9A, RPLP2, SRRM2, PPIC, SND1, GNB1, SMTN, LANCL1, CEPT1, COX5B, AKR1A1, PSME3, STAT3, GSTM3, ATP1A1, RBM14, ATP6V1E1, LRRFIP1, TOMM40, SOD2, RDX, SELENBP1, SUMF1, SBSN, PHPT1, NOP56, LAMP1, NDUFA6, ADAM10, RNPEP, HNRNPH1, PDIA3, BRIX1, TOP1, COMT, COPA, EIF3H, RNH1, MPC2, KPNA4, CRTAP, SACM1L, ILF3, YIF1A, CAPNS1, TOLLIP, CERS2, ACTG1, LONP2, THOC2, SLC1A5, EIF4A3, GPI, DSP, HNRNPF, RIPOR1, TAP1, RPL15, ACVR1, RAB7A, MLEC, ATP2C1, AP2A1, FHOD1, LMNB2, TTLL7, SPTLC2, CCS, ACLY, SPCS1, EMC2, GDI1, CFAP45, CSNK2B, HMGCL, RPL28, EPHX1, NMT1, RAB10, GSTO1, HBB, PLBD2, AIP, TXNDC5, MTCH2, IFIT1, FBLN2, PSMA6, DHRS3, RAB5B, SRSF3, HINT1, HNRNPC, TAF5L, MAP3K2, JUP, TM9SF4, RPL36AL, GTPBP4, RPS3A, ACTR3, IQGAP1, RDH11, TPD52L2, SERPINB6, TPT1, SFN, NIBAN2, PRCP, ACSL4, CSE1L, DDT, LGMN, ESD, KRTCAP2, HBA1, NQO2, PPP1R10, PDLIM5, SFXN3, MGAT1, FTL, EEF2, PDIA4, RPS23, CBX3, FGF2, KHDRBS1, ITGB1, TOP2B, RPS11, AGTR1, PHLDA1, COL6A3, KPNA1, TMX1, TCEA1, ADNP, UBAP2L, TMX2, PLAA, NCKAP5, DUSP3, GBE1, RPS20, AKR1B1, ARL6IP5, JAGN1, CD22, USP9X, CNOT7, LAMB2, RPL14, PREP, LOX, MKRN2, LRPPRC, SRPRB, PSMD14, PNP, COL16A1, ERAP1, ANXA1, ARPC3, NT5E, SYNPO2, TARS1, MSN, SERBP1, VCP, ARPC1B, RPS29, TBL2, PDIA5, ARSF, PEX11B, SPTLC1, HNRNPR, NSA2, ABHD5, CDK5RAP3, HDLBP, CYBRD1, SUGT1, PDLIM7, ITGB6, C5, TBCD, RDH14, PPM1H, HUWE1, METTL15, LGALS3, PICALM, XRCC6, ANXA11, TMOD3, RCC2, XRN2, HEXB, SEC22A, PALM2AKAP2, ADH5, CTSD, CUL3, NAP1L1, RRBP1, UCHL1, SEC63, RPL32, XRCC5, DRG2, CYB5R3, COPB2, TARDBP, LETM1, RPS15A, GNG12, FLNA, RPS28, TM9SF2, TEX264, AARS1, KPNB1, FUBP1, ALG1, STAT1, DDAH2, PTGES3, CLPTM1L, ATP6V1H, DROSHA, PDLIM1, RAB8B, TM9SF1, SLC30A7, GYS1, PIN4, SPIN1, ACSL1, RFTN1, CNN1, RPL23A, HSPB1, PRPF6, PYCR1, ARF5, UBR4, QRICH1, AP2S1, PGM3, ELOB, PABPN1, SPTBN1, STT3B, PEPD, MX1, PES1, RTN4, SYVN1, ALDOC, PSMC1, MYO6, ATP2A2, MAP4, OCIAD1, PAFAH1B2, SNX3, EIF3L, COXFA4, SEC24D, TLN1, RPL34, ZYX, CCDC50, DERL1, PAWR, DPP4, CDC42BPB, BAG3, MYDGF, EIF4G1, LIMA1, SDHA, SRM, FHL3, SLC25A3, EEF1B2, PTGIS, ERO1A, CTPS1, HLA-C, C3, AHCY, YKT6, TUFM, RBM39, ACTBL2, SH3GL1, SUN3, DPM3, SHMT2, CDKN2D, CHMP6, PASK, RPL18A, ATP5PB, QPRT, CS, GNAI3, KATNAL2, CYCS, UQCRC1, ILF2, S100A4, NQO1, CDO1, GNAI2, AAR2, ADRM1, CCT7, RPS14, TMEM214, CLDN11, ESYT1, PDLIM2, MYL6, ARL1, XPO1, TMEM167A, GFPT1, PRAF2, NKIRAS1, LAP3, MAT2A, CTSB, PKD2, EML4, KRAS, RAB28, RAB1A, CLPTM1, SCFD1, EIF2S1, VASN, HSPA4, CPNE3, MEAK7, TP53I3, NUP160, ARCN1, MYL9, GSTK1, VDAC2, SEC24C, MATR3, RAD23B, ACSL3, EMD, EEF1G, GREM1, MINPP1, PCYT1A, S100A11, MGST3, GLYR1, PPIA, SCGB1C1, MDH2, S100A6, DARS1, CCT8, DNAJA3, G3BP2, FAP, RPS8, TFRC, FAR1, FKBP10, TXNL1, ACTN4, SLC16A1, SRP54, SRP19, MYOF, ARAP1, COL1A2, SEC11A, ANO6, TPM1, STRAP, APEX1, AP3S1, CCN2, CFL1, CPPED1, MTCH1, SNRNP70, PDLIM4, CARS1, SMIM20, RGS10, RPL24, NACA, PRDX3, LRP1, U2AF1, NXF1, CAMK2D, DRAP1, IK, PPP3CB, RAB8A, BAX, RAB21, ACP1, SEC22B, RECQL, SP100, PPIB, NDUFS8, HADHA, ARPC5, MAGEE1, UGGT1, TFG, RBP1, MOGS, RRAS2, IVD, FOXO3, PLEC, FAM3C, TRIP11, DDX3X, ARF4, WDR43, GOSR2, CSRP2, RPS19, RPS16, NUFIP2, DNAJC3, HNRNPM, VASP, CIMAP1B, P4HA1, RAB35, S100A16, VAMP7, GDI2, HEATR3, VIM, TOR1A, UBE3A, SRP9, RPL36, DDOST, ATAD3C, IGF2BP2, TOMM70, H1-0, CLTC, ZPR1, TAGLN2, ATP5F1A, SAE1, LARS1, RPSA, SPHK1, SAP18, ATP5F1B, IDH2, PLD3, ENO1, BUB3, ADSL, RPS3, MBNL1, HM13, SEC61B, CCDC83, PSMD9, RAB31, TMEM43, MTA2, YIPF3, ALDH1A3, RPL30, MAPK3, IKBIP, STMN2, KHSRP, PGM1, SRSF1, WDR7, RBX1, ARHGAP1, PARP1, CPLX1, UPF1, PPME1, HERPUD1, TBCA, GSTP1, COPG1, UTP18, GNS, NAPA, CLIC1, MYLK, RALY, MAPK15, PRRC2C, FARSB, CLU, TRIP12, PSMD12, CNDP2, MYH14, NRAS, FILIP1L, CKAP5, ACOX1, TPM4, HNRNPA2B1, ADPRHL1, RPS2, FERMT2, DSTN, RPL35, MGLL, FKBP2, ABCC1, EHD1, PSMA1, EDIL3, RAB5C, GOLT1B, CTTN, EFTUD2, LDHB, VPS35, IER3IP1, HIBCH, ELOVL1, G6PD, STXBP3, DLD, ARHGDIA, TOMM20, VAPA, PGK1, RTCA, FHL2, AHNAK, MGST1, HNRNPA3, YWHAH, CCDC7, NDUFA9, CANX, HNRNPU, SEC13, CDIPT, BCAP31, SNX4, SMARCA4, GJA1, TPI1, SLC2A1, PCF11, CD44, NPNT, YWHAZ, PABPC1, PSMD4, PSMB6, DBNL, IMPDH2, CLIC4, SERPINH1, COPB1, RPS12, RPL11, PIP4P2, UBE3B, MT-ATP6, TIMCC, SNRPE, CHMP2B, POR, BZW2, PCBP1, EMC1, OAT, FTH1, COL5A1, AGL, PCK2, ARFIP1, FAM120A, MXRA7, GANAB, C1orf174, NR3C1, DBN1, TMEM109, NPC2, SLC35F6, VCL, HECTD1, GALNT2, PSMD2, BYSL, MAGT1, TUT4, UGDH, PRKAR1A, PXDN, RPS18, RPA1, TXLNA, CILP, MTHFD1L, SYNJ1, VARS1, RSU1, TMEM208, ABCF2, TEX55, WBP2, MAPK1, HEXA, SLC30A1, RPL29, KTN1, PTDSS1, VKORC1, TGFBI, APEH, TRIP6, NAGK, UBXN7, RPL27A, PPP2R1A, COL6A1, HSPA8, SLC4A1AP, DCAF7, EIF5, TXNDC12, DNAJB12, LGALS1, PFN1, AKR1D1, PLS3, GOSR1, RACK1, HACD3, PACSIN2, ASPDH, ASPH, LPCAT3, PEX13, CMPK1, RPS9, ERP29, ACTR2, G3BP1, ABCD1, FIGNL1, DCUN1D3, RAB18, PEF1, CD81, WDFY1, NNMT, NEK7, EIF4B, GART, GNAQ, GABARAPL2, ALDOA, ANXA4, GBA1, CD59, PRPF4, DIDO1, SPCS2, PTBP1, PSMD1, FTO, ACO1, MBOAT7, YWHAE, ARID1B, UTP11, TUBA1C, CAPN1, MAP1A, NAP1L4, SLC35B1, RER1, SCAMP2, HSP90AA1, UCHL3, SEL1L, WTAP, TXNRD1, DMRT2, SRSF9, IPO5, ATL3, PRRC1, EEA1, DPT, PPP1R12A, LIMCH1, PTRH2, RTRAF, PGLS, PLOD2, PSMD13, CAPZB, USP8, PI16, OFD1, PELO, RCN3, COLGALT1, SYNE2, NOC2L, DNAJC6, PPP1CB, ATXN2L, SLC7A1, GNL3, CTSK, GLO1, RHOA, GRPEL1, SRPRA, OSBPL8, SYNCRIP, ACOT7, GOT2, DLST, MICAL1, CRIP2, YTHDF2, RAB3D, NONO, RPS7, S100A10, ABCD3, CAPN2, CSDE1, SF1, PRDX4, ARL8A, ATAD1, SLC35B2, CACNA2D3, SFPQ, UFD1, EEF1D, STIP1, ECH1, TUBB4B, FBN1, RPGRIP1L, RMDN3, HSPA6, PRMT1, CFAP100, FRMD6, DAD1, CORO1C, PABPC4, ATP6V0A1, ALDH3A2, SLC16A3, OSTC, EXOC6B, MAP1B, HSPG2, CPNE1, ARPC2, ETFA, SLC3A2, CYP24A1, ASNS, MARCKS, MYH9, GSN, RPS25, WDR1, PFN2, ACTN1, RANGAP1, EIF4G2, PHACTR3, CKAP4, GLG1, CSRP1, SLC27A1, SPATS2L, LMAN2, DPYSL3, NDUFS7, CNOT2, COPS3, PSPC1, FNDC3B, CCDC80, PSMA4, HSD17B4, MYH10, EPRS1, SRP68, CCT4, REEP5, GNAI1, LAMTOR5, CRABP2, FAM193B, VPS16, RNF220, PARL, PPP4R3A, TPM3, EIF3F, TRAM1, CCT2, DHCR7, RPL22, FLNC, TMBIM6, FICD, TMEM245, RDH10, PSMB7, AK1, LEMD3, SF3B1, APOL2, HNRNPAB, PRMT5, DPM1, RALA, TRIM8, FABP3, PIGK, ZC3HAV1, HLA-B, NPM1, RAN, QDPR, CUL2, RPL3, ALDH9A1, PSMD5, STK24, TMSB10, KMT2A, ERP44, DDX5, KDELR3, TMED10, NSF, PSMC2, CSK, CASP14, DDX27, HYOU1, SLC75A1, SEC24A, RTN1, TCHH, GNA13, TMSB4X, RPLP1, CORO1B, ZC3H14, RPL6, HNRNPH3, MYO1E, R3HDM1, SNX2, CYFIP1, ILK, HSPA5, PRPF40A, MT-ND4, MYADM, AASDHPPT, SS18L2, DCTN6, PDCD6IP, EIF3B, USP14, EHD4, NSDHL, CCT3, MPST, DENND1A, LRRC15, MIF, ELAVL1, PKM, TGFB1I1, TUBB, TMEM14C, COL1A1, USP10, SEC61G, RPL35A, CDK9, LRRC9, FKBP9, SLC25A11, ABCA7, HK1, PRNP, EIF3A, NUDT9, NUCLEOLIN, DDI2, CES1, GNB4, LMF2, USP5, PALLD, FAM114A1, PCNA, CAP1, DDX21, HNRNPK, DDX3Y, USP7, TMCO1, TKT, GPATCH11, LMCD1, HADHB, GGCX, BASP1, ANXA5, KARS1, NUCB1, PIGW, SF3A1, CCN1, GLIPR2, MXRA5, TGM2, PPP1CA, RPL38, NIBAN1, RP2, CLEC2B, PSMC3, AP1G1, RAB5A, YWHAQ, TMEM106B, STAU1, DEK, DNAJC13, NSUN2, PGRMC2, IARS2, RPL9, ABCC2, TES, TCP1, PSMD3, RPS5, FUS, CTNNB1, PSMD6, ACKR3, SH3BGRL3, GAPDH, AP2M1, RBM12, MYO1B, SQSTM1, SAR1A, TALDO1, NIPSNAP2, PTGES, HMGB1, RARS1, ARMCX3, SRI, KPNA3, GNB2, PSMB4, CRYAB, ARL8B, CPSF6, CAND1, FLII, HSPH1, SLC7A5, TXNDC17, ETHE1, DYNC1H1, DNAJA1, CAPG, JAK1, CEMIP, AP2A2, SCYL2, PSMB5, PHB1, CBR1, NAA50, ADH6, GLS, RPS13, SOAT1, REXO2, PML, ALDH1B1, SLC25A5, PAICS, TJP2, UNC45A, ABCE1, HNRNPA0, TUBB6, CFAP57, ATP13A1, GLOD4, HNRNPL, PPP1CC, GFUS, PRDX1, CTHRC1, HNRNPA1, ERLEC1, H3-7, RPL19, SLC39A7, RPN2, CD99, PMFBP1, RTCB, PGD, PYGM, AHSA1, VAT1, PDHA1, BCL9L, EIF2S3, MOSPD2, PRDX6, CCT6A, ERGIC1, HMOX1, ACAT1, IDH3B, NDUFV2, PLPP1, MT-CYB, USO1, PTTG1IP, DUT, SERPING1, ATP1B3, MRC2, KIAA1210, STOM, TSPO, CAPRIN1, UAP1, CALR, POMP, RAB17, GRB2, SQOR, COL8A1, LIMS1, TOR1AIP1, S100A9, IDH3A, MT-CO2, SS18, PAPOLA, RPL18, DDX41, PMPCA, EMC8, UFL1, RPL12, VDAC1, EMC4, SNRPD3, DNAJA2, TMEM41B, CDC42, CDC37, MTPN, RPL21, DDX18, RUFY1, VMP1, HSPBP1, YWHAB, FAF2, SBDS, P4HB, GNPDA1, PA2G4, ABCG1, RRS1, FN1, CTNNA1, EHD2, CLCC1, SLC25A1, FSCN1, PLIN3, APOB, PSMD11, HLA-A, MYBBP1A, FSTL1, H4C1, SEC23A, TTC1, HDGF, CTSZ, MROH5, PEBP1, NDRG1, SNTB2, NUDC, ALDH18A1, HSPD1, SS18L1, PSAT1, DBI, JADE3, CAVIN1, EBNA1BP2, SURF4, MICAL2, RASA1, TIGAR, SWAP70, MMP14, LARP4, PCDHGB5, ANXA6, RECK, SCRN1, CNBP, LTA4H, ABCB6, DDX24, COL12A1, WDR36, NEXN, HSD17B10, TXN, DPYSL2, ATRX, S100A8, CPT1A, PLOD1, EPHA2, COTL1, HSD17B12, KIF5B, YIF1B, NPLOC4, HIBADH, CSNK1A1, GALNS, CNN3, GATAD2A, SLC25A6, GHITM, OGDH, LRRC59, TIMP3, CSTB, ANPEP, DCD, SSR4, CENPE, TUBB3, AIMP1, GET3, DPAGT1, BAIAP2L1, CCAR2, DNAJB1, DRG1, LMNA, DECR1, YTHDF3, TM9SF3, LMO7, MPDU1, LAMTOR1, ETF1

Column: 41531_2023_460_MOESM3_ESM.xlsx-AHA_Sporadic_vs_Healthy-Unnamed_2; 41531_2023_460_MOESM3_ESM.xlsx-AHA_Sporadic_vs_Healthy-Unnamed_27
Caption: regulated at the level of translation in PD patient cells, investigating both sporadic and LRRK**2**  Supplementary table 2
Genes (828): PRDX1, RALA, LIMA1, ANXA6, PABPC4, CMPK1, CANX, MYH14, ACTN1, HP1BP3, HSD17B10, ARPC1B, PARP1, MAPRE1, CLINT1, PSMC1, DDT, TSPO, TPT1, RPL8, GSTO1, HMGB1, ATL3, SLC25A6, CBR1, ERH, ZYX, MYDGF, GNAQ, RPS14, FGF2, RACK1, LASP1, ITGB1, GNAI2, NONO, CCT6A, SRP9, NOP56, ATP6V0D1, VASN, CSDE1, BCL9L, ANXA5, DHCR7, SPCS3, SBDS, SPTBN1, LGALS1, LDHA, RRBP1, PAPOLA, EIF3F, SSR3, AP2S1, GOSR1, VIM, RALB, AP2M1, PPIB, CYB5R3, KHSRP, GYS1, SNRPE, PSMA4, OSBPL8, FBLN2, KTN1, RPL34, PPP1CA, KRTCAP2, HNRNPC, PDLIM4, HSP90AB1, DHX9, PLIN3, EHD2, PSMA1, ITGB6, RPN1, RPS15A, PLEC, SPCS1, YWHAE, PSMA3, RPL10A, DDX6, RPL30, SRI, DYNC1H1, COPB2, LRPPRC, MYBBP1A, SPHK1, RAB3D, HADHB, YWHAG, TPM3, CSRP2, ACLY, PLOD1, PGRMC2, VMP1, SYVN1, LMAN2, P4HB, NACA, TMX2, ARCN1, GSTK1, RDH10, HSPH1, PLPP3, HNRNPA2B1, MAT2A, AHSA1, DLD, ARL1, FKBP10, S100A11, ACTN4, BRIX1, MDH2, GNAS, ATP2C1, EEF1D, TGM2, ACTB, CFL1, PRRC2C, TCP1, CS, CTHRC1, NPM1, RPS8, PLOD2, LAMP1, MGST3, HSPD1, RPL38, NDUFA6, RPL24, PTTG1IP, CDC42BPB, NAPA, HLA-A, ATP1A1, NCBP1, ARF4, SNX3, DNAJA2, RCC2, YWHAZ, TCEA1, PSMD2, ILF2, HSP90AA1, COPG1, SQSTM1, CRTAP, COL6A3, FTH1, TRIP12, NRAS, HNRNPF, CYFIP1, RBM14, H4C1, HSP90B1, RAB18, STAT1, PSMD14, SDHB, GNA13, LDHB, RPS29, FLNA, FTL, PICALM, FBN1, LRP1, OSTC, DDX3X, MTCH1, SNRPD3, SRSF3, GNS, LRRC15, NEK7, SFXN3, TMEM109, UBA1, DERL1, EIF3I, FN1, DRG1, STIP1, COMT, UPF1, HSPA5, RECK, TOMM70, TUBB4B, RPS3, RCN3, DPYSL2, PTGES3, RAB10, HNRNPL, EPRS1, MYH9, EEF1G, DDX5, RPL18, CTSL, MLEC, CDC42, PUF60, SEC61B, HINT1, TXNDC5, CNN3, FNDC3B, LMNA, FLNC, HSPA8, RPL13, FLNB, COPA, BYSL, MT-CYB, TPM1, TBCA, RDH11, ACADVL, CNOT2, PRNP, GHITM, TXN, SLC1A5, FICD, HNRNPA0, PSMB3, PDLIM2, NARS1, BAG3, ACTR2, ADAM10, FHL1, HSPBP1, SNX9, IMPDH2, ATP5F1A, KPNA3, RAB35, FKBP2, EIF2S1, ITGA11, DAB2, STX12, PPP2R1A, TIGAR, MSN, SOD2, PCYOX1, NEXN, COTL1, RAB5C, RPS5, MYL6, EIF4G2, AHCY, CKAP4, PKD2, KDELR3, SPCS2, ROMO1, PDLIM5, SPTAN1, PES1, RAI14, GNPDA1, GDI2, TRIM25, ZMPSTE24, NUCB1, ACSL1, HNRNPAB, FLII, EEF2, ZC3HAV1, YIPF5, EIF2S2, SRPRB, CCT7, SLC25A5, GOT2, CAMK2D, ARL6IP5, IPO7, RPL6, PCBP1, OAT, GNB1, RPL3, ADAR, TMX1, FHL3, UAP1, RPS20, AP2A1, NSUN2, RBM12, UGDH, ACSL3, RPL36, EMC2, ENO1, CTNNA1, PSPC1, DSTN, SEC22B, TARS1, GRPEL1, CAPRIN1, RRAS2, SDCBP, RARS1, TGFBI, RNH1, MICAL2, TBL2, FARSB, CNN1, TUBB6, CTNNB1, PSMD13, TXNRD1, CIMAP1B, COL12A1, ERP44, RHOA, GATAD2A, BAX, FSTL1, GPAA1, CDC37, RCN1, SLC35B2, CEPT1, ANXA1, RPS9, HNRNPD, PPIC, MYLK, LIMS1, TOMM20, AHNAK, ABHD5, RTCB, PRPF40A, P4HA2, SRSF1, SSB, CAPN2, STOM, GSN, PSMD9, RPL4, CPSF6, SF3B1, DNAJC3, STT3A, RAB7A, HACD3, NCKAP5, SEC31A, RER1, MBOAT7, PSME3, SLC7A5, DHRS3, BUB3, NSDHL, PSMA6, RAB31, ARFIP1, QKI, HNRNPA3, RPL18A, ATP1B3, CAPNS1, PABPC1, PDIA5, SLC25A11, TOP2B, PDIA3, CLIC1, ARMCX3, SERPINB6, TUBB, GTPBP4, GSTP1, DARS1, GNB4, PRKAR1A, TPI1, RPL7, HNRNPH1, MMP14, RPS23, SEC23A, H1-0, RPSA, YWHAQ, EIF3E, PSMC2, PTK7, HNRNPA1, RBM39, FAM120A, DNAJB1, PTRH2, RPS6, CNN2, ATP5F1B, SERPING1, PARK7, ATAD1, VKORC1, H3-7, SFN, CAPG, EML4, TAGLN2, PSAT1, PSMD1, HNRNPK, FOXO3, ADH5, STRAP, CTSB, MYADM, IK, VAMP7, RPL22, PTDSS1, IQGAP1, PLS3, MOSPD2, RPL14, TM9SF2, CHMP4B, RPL23, CALU, PHGDH, PPP1CB, CSRP1, CD63, PFDN2, RAB14, YIF1B, HDLBP, MARCKS, RPL35A, PSMD11, CCT5, USO1, PTBP1, DAD1, ASPH, DDX17, EIF3L, NIBAN2, GNB2, MTCH2, STAU1, ETFA, PML, SPTLC1, RTCA, EFTUD2, RPL19, RPL15, ALDH1B1, ATP6V1E1, GAPDH, SLC39A7, ACTBL2, CTSK, RPL7A, PDIA6, G6PD, BZW2, LETM1, STT3B, PAICS, TLN1, GET3, PNP, ARL8B, TUBB3, SEC62, LMF2, USP7, NR3C1, DPT, IDH3A, CSNK2B, NDUFS7, CDK9, SRP54, JAK1, ACTG1, SH3BGRL3, TRIM28, PDHA1, LOX, ARPC3, EWSR1, NAA50, FRMD6, UFD1, COL6A1, NSA2, KPNA1, SP100, TAGLN, CTSA, QRICH1, FHL2, DNAJB4, RPL21, ARPC2, PRAF2, TM9SF3, NDUFV2, PSMD6, YIF1A, PDIA4, RPS2, HM13, SEC11A, TKT, OFD1, NNMT, TMEM33, PYGM, ATAD3C, FAF2, NAP1L1, PGD, REEP5, RPLP2, TIMP3, COL6A2, GSTM3, HADHA, PSMB5, DDX24, WDR36, GOLT1B, TMEM167A, RPL28, DRAP1, MTA2, PLBD2, DHX15, ILF3, SERPINH1, WDR1, ANXA11, YWHAB, PTGIS, AKR1B1, CCT2, ERP29, RTN1, VASP, SUMF1, GLO1, SGCD, B4GALT5, UBAP2L, MTHFD1L, FBLL1, HLA-B, OGDH, MAP1B, ACOX1, CCT4, SLC2A1, CHMP2B, ABCC1, SHMT2, CLTC, LRRC59, YWHAH, PDLIM1, TARDBP, AK2, CBX3, RPS13, PALLD, GNG12, ANXA7, TM9SF4, HSD17B12, SEC24C, HNRNPR, TRAM1, GRB2, NSF, CAP1, RPL5, KPNB1, VAT1, CORO1B, SRM, EPHX1, CLPTM1, EBNA1BP2, PA2G4, MT-ATP6, PEPD, TTC1, CALR, RAB5A, FIGNL1, PSMB6, HK1, YTHDF3, DNAJA1, NPC2, ELOVL1, ACP1, CTTN, TMED9, GTF2E1, HNRNPU, PAWR, ARL8A, TMEM214, SERPINE2, PDLIM7, MYH10, CCDC47, SEC24D, RPS16, RPL11, S100A6, EEF1B2, SLC30A1, ATP2A2, S100A16, MAP4, CAND1, SRRM2, GLS, COL1A1, SYNCRIP, MGST1, PEBP1, TES, NUCLEOLIN, MATR3, PPP1R10, ELAVL1, GNAI3, HNRNPM, HSPA9, HEXB, SACM1L, SFPQ, SERPINE1, MYOF, SEC61G, S100A10, IPO5, HEATR3, SF3A1, ALDH18A1, VDAC2, G3BP2, TMBIM6, PFN1, GNAI1, LAMTOR5, CCT8, PALM2AKAP2, RPL27A, ILK, GJA1, ERGIC1, USP14, RPS12, KRAS, SEC13, RPL29, EIF4A3, NUDC, CPNE3, VCL, RPL27, MAGT1, EMC4, PFN2, SF3B3, GALNT2, RAB1A, NT5E, PRPF4, MYO1D, ACSL4, HSPA6, P4HA1, VAPA, ASNS, KHDRBS1, MYL9, LMCD1, PPIA, NCEH1, RPL23A, SCP2, MYO1C, PGK1, SF1, SAR1A, ANPEP, SLC25A3, RAD23B, VDAC1, TNS1, SLC25A1, AIMP1, S100A4, RPL12, SS18, TMED10, TALDO1, EIF4G1, SURF4, APOL6, ARHGDIA, LPCAT3, PLOD3, BCAP31, GABARAPL2, HNRNPH3, TUFM, CORO1C, DLST, IARS1, RRP12, PRMT1, GLOD4, KATNAL2, RAB21, ATP5PB, EIF5, XRCC5, MYO1B, COL1A2, CERS2, MPDU1, UCHL1, FSCN1, MDH1, AKAP12, ANXA4, HSPB1, PRRC1, PRDX3, SND1, CD44, PSMB7, VCP, ELOB, TPM4, GANAB, AP2B1, CDIPT, FUS, VARS1, EIF3A, CTSD, MIF, RPS28, CALD1, DDX21, COPB1, LMO7, SLC30A7, ALDOA, ALDOC, PSMC5, ABCF2, CD81, FERMT2, GNL3, ETHE1, RPS11, TCHH, G3BP1, TMCO1, RAN, COXFA4, WARS1, PKM, CAPZB, CTSZ, XRCC6, GOSR2, PPP1CC, FAR1, POR, ATP5MK, CCT3, CYBRD1, NDUFS1, CLIC4, FUBP1, GFPT1, OCIAD1, PCNA, DDX3Y, HYOU1

Column: 41531_2023_460_MOESM3_ESM.xlsx-List_of_PRM_peptides-Unnamed_3
Caption: regulated at the level of translation in PD patient cells, investigating both sporadic and LRRK**2**  Supplementary table 2
Genes (246): PSMD12, TOMM40, CERS2, COL5A1, TMEM167A, SUGT1, TNS3, CAMK2D, FKBP9, TMEM106B, CMPK1, HMOX1, RCC2, TRIP6, SNX2, TM9SF1, ZPR1, ROMO1, CPNE1, PRMT1, USP7, CNOT7, PKD2, AP2S1, SELENOI, VAMP7, AIP, XRCC5, SLC35B2, TOMM70, MGST3, ACOX1, CAP1, NOTCH2, RECK, PSMC1, LRRC59, GNL3, ERLEC1, CDC42, ATG9A, GSN, NUDC, TARS1, LIMA1, CSE1L, NPM1, MAP4, TRAM1, COL12A1, LONP1, SNTB2, ABHD5, RPL7, SLC25A11, PSMA4, RPL9, GNA13, YTHDF3, NKIRAS1, TNS1, FNDC3B, LAMTOR5, SLC3A2, ALDH18A1, CD59, S100A11, PLBD2, HINT1, SSR3, VIM, BRIX1, CSTB, NDUFS7, MAP1A, CLPTM1, FIGNL1, ABCF2, OSTC, RTCA, VASN, PTDSS1, S100A16, TXNDC12, RPS3, USP5, PIGW, CTSK, PAFAH1B2, ATP2C1, AIMP1, JAGN1, RPS12, TIA1, NSDHL, TRIM8, CCDC6, PEPD, GOLT1B, GET3, CTNNB1, SLC7A1, TFRC, KHDRBS1, HNRNPA3, PALLD, AP2B1, HNRNPH1, ALDH1B1, ATP13A1, CANX, ZBTB11, RPL30, G3BP2, IARS2, BAX, NCBP1, MAP3K20, ARHGAP1, VCP, PLOD2, PPP1CC, RAB13, SF3B3, TPM1, ENO1, APOL2, SRSF9, USP9X, LETM1, DCD, GFM1, CEP131, PDLIM4, PPIC, PLS3, ADAM10, TPM2, STT3B, AEBP1, GDI1, GLOD4, NMT1, CLEC2B, PRDX4, OGDH, EHD1, FAF2, CLINT1, HM13, CRIP2, CCDC50, DPM3, NDRG1, MGAT1, RALY, GRPEL1, HEATR3, SH3GL1, PRDX6, PEF1, PAWR, FBN1, NRAS, MKRN2, RPS15A, RPL27, NT5E, VASP, CLIC4, RAB10, STT3A, DDX6, RPS5, NDUFA9, ASNS, PSMA6, PRPF40A, DBI, RHOA, ATP6V1E1, HP1BP3, PPP1R10, ARPC5, KATNAL2, RPL36AL, GPAA1, CSDE1, DRG2, CYCS, RRS1, FABP3, BCL9L, HNRNPK, TXNL1, CEPT1, TMSB10, RASA1, ZNF326, MVP, EIF4A3, SAP18, NACA, ACSL3, PTRH2, PSMD13, C1orf174, SPCS2, TMEM33, YIF1A, TBC1D4, ATAD1, DDX21, SLIT3, FTL, ACSL4, YIF1B, HEXA, SRM, TRIM25, WDR36, TMEM214, SLC16A1, FAM120A, BAG3, H4C1, KRT36, TRIP12, UNC45A, TMEM208, CYFIP1, DDX18, CHMP4B, UTP18, ADRM1, DERL1, MX1, DEK, DHX9, ATXN2L, ADAR, EIF2S2, CCDC47, SOAT1, MYBBP1A, CASP14

Column: 41531_2023_460_MOESM3_ESM.xlsx-PRM_G2019S_vs_Healthy-Unnamed_2; 41531_2023_460_MOESM3_ESM.xlsx-PRM_Sporadic_vs_Healthy-Unnamed_2
Caption: regulated at the level of translation in PD patient cells, investigating both sporadic and LRRK**2**  Supplementary table 2
Genes (217): CERS2, SLC35B2, NDUFS7, HINT1, SAP18, CRIP2, YTHDF3, CYFIP1, PSMA4, RASA1, SLC16A1, PPIC, RAB13, VCP, HMOX1, CLEC2B, RPS12, PPP1CC, MAP1A, EHD1, NUDC, SRM, FTL, RPL27, SSR3, UTP18, ACOX1, LAMTOR5, RPL7, SNTB2, NT5E, GSN, SUGT1, HEATR3, DDX21, CDC42, DEK, ASNS, CD59, TRIP6, LETM1, TIA1, HNRNPK, TMEM33, RTCA, GDI1, RPS3, CPNE1, VASP, IARS2, APOL2, PSMD12, GOLT1B, COL5A1, FBN1, RPL36AL, GFM1, SH3GL1, DCD, ABHD5, TXNDC12, RPS15A, ATP13A1, ATG9A, NDRG1, SPCS2, RRS1, LONP1, TOMM40, ZNF326, NPM1, MYBBP1A, FAM120A, S100A16, PAFAH1B2, PTDSS1, GRPEL1, TRIM8, TNS1, C1orf174, UNC45A, CYCS, NSDHL, VASN, TMEM214, CHMP4B, VIM, TFRC, MAP3K20, OSTC, PSMC1, BCL9L, TRIP12, ENO1, CTNNB1, EIF4A3, USP5, RHOA, JAGN1, GNA13, ADAM10, HP1BP3, FKBP9, BRIX1, FNDC3B, ALDH18A1, FABP3, BAG3, CSDE1, YIF1B, HNRNPH1, HEXA, PSMA6, ATP6V1E1, SLIT3, PLS3, STT3A, AEBP1, AP2B1, PLBD2, CLINT1, ACSL4, RPS5, NCBP1, S100A11, RPL30, MVP, RCC2, ARPC5, XRCC5, SNX2, GLOD4, LRRC59, CLIC4, USP7, NOTCH2, LIMA1, DBI, EIF2S2, PRPF40A, PALLD, AIP, PRMT1, DRG2, PAWR, FAF2, CLPTM1, BAX, COL12A1, PRDX4, DPM3, DDX6, CAP1, CANX, PEF1, CTSK, DERL1, ADRM1, USP9X, TPM1, SLC7A1, H4C1, ABCF2, RALY, PRDX6, PEPD, WDR36, SRSF9, TRAM1, TMEM167A, VAMP7, SLC3A2, NMT1, MGST3, GET3, HM13, RAB10, TPM2, NACA, STT3B, CCDC50, TXNL1, MGAT1, G3BP2, ALDH1B1, GNL3, MKRN2, SLC25A11, CSE1L, CSTB, PKD2, KHDRBS1, ATAD1, TOMM70, ATP2C1, CCDC47, RPL9, NDUFA9, PTRH2, ROMO1, CASP14, DHX9, TRIM25, PLOD2, PDLIM4, ACSL3, MAP4, RECK, TNS3, TARS1, CNOT7, SF3B3, OGDH, ADAR, TM9SF1, CAMK2D, CCDC6

Column: 41531_2023_Article_460.nxml--Gene_name
Caption: ATG9AEHD1CCDC6SAP18YTHDF3C1orf174ALDH1B1VASNABHD5USP7TMEM214JAGN1GAPDHAPOL2CNOT7EPN4G3BP2KHDBS1MGAT1NDUFA9RPS5RPS15a
Genes (20): NDUFA9, USP7, CLINT1, CNOT7, C1orf174, JAGN1, MGAT1, APOL2, RPS5, ATG9A, TMEM214, YTHDF3, EHD1, SAP18, ABHD5, GAPDH, ALDH1B1, CCDC6, G3BP2, VASN
